Paper: PMC4627757
Source: Rummagene, which extracts columns of genes from supplementary tables. Genes are given as human symbols even where the study used another organism, and not in the table's order.

Column: pone.0141597.s020.xls-Sheet0-2000-2015_QIAGEN_All_rights_reserved
Caption: very low RPE gene expression”dataset (10th P, 3374 genes). This analysis yielded 54 genes (**S9 Table**)  54 genes highly expressed in human RPE but hardly in mouse RPE.(XLS)  Click here for additional data file
Genes (52): BAMBI, CACNA1E, CEACAM19, CELF2, CELF5, CFAP161, CFHR1, COL16A1, CYP1A2, CYP3A5, DLC1, DMD, DSPP, DYNLT1, EFR3A, ESRRB, FGF3, GHSR, GJD4, GNAS, GPR82, HS6ST1, KCNH4, KIF9, LRRC39, ME2, MFN2, OLR1, OPCML, OR10H3, OR12D3, OR51E2, PCDH15, PDXDC1, PDZD7, PLA2G10, PLAAT5, PRKAR2A, PSD3, RPL10L, SDK2, SH3GL2, SKP1, SLC6A19, SMUG1, SYNM, TAAR8, TAF12, TRIM15, WAPL, WBP2NL, ZNF207

Column: pone.0141597.s017.xls-Table_S4_101_genes_highly_expr-2000-2015_QIAGEN_All_rights_reserved
Caption: very low RPE gene expression”dataset (0-10th P, 1770 genes) had 101 genes in common (**S6 Table**)  101 genes highly expressed in mouse RPE but hardly in human RPE.(XLS)  Click here for additional data file
Genes (101): ACP1, AHCYL1, AHNAK, AKT2, ALDH3A1, ANKRD44, ATP11A, ATXN2, BNIP3L, CAMK2G, CAMK2N1, CCT8, CHCHD1, CLPTM1L, CNOT1, CNPY2, CNTNAP2, COL3A1, COPA, COX14, CREB5, CRYGB, CRYGC, CSTB, DAD1, DCC, DYNLRB1, ECH1, EVL, FAM107B, FBN1, FGF23, FGFR1, FRYL, GNAS, GOLGA7, GOSR2, HADHB, HCCS, HDGF, HECTD1, HIPK3, HLA-DQB1, HNF4A, HNRNPU, LDLRAD3, LENEP, LGALS3BP, LUC7L2, MAEA, MBNL1, MDH1, MDM2, MGAT3, MICALL1, MOGAT1, MVB12B, OLFM1, PAICS, PICALM, PIGT, PPA2, PPP3CA, PRDX2, PTGES, RAB5A, RBM47, RELA, RHOA, RNF220, RPL10, RPL18A, RPL23, SELENOP, SLC39A4, SNRNP70, SOD2, SORBS1, SPCS2, SPNS1, SRSF1, STARD13, STIM1, TACC2, TCF19, TIMP2, TJP1, TMEM108, TMEM259, TOM1L2, TPH1, TUT7, UBE2R2, UBFD1, UGP2, VCP, ZBTB20, ZFAND3, ZNF148, ZNF408, ZNF771

Column: pone.0141597.s013.xls-Sheet0-2000-2015_QIAGEN_All_rights_reserved
Caption: two human RPE specific gene expression datasets, resulting in 171 human RPE signature genes (**S2 Table**)  171 genes Human RPE signature genes.(XLS)  Click here for additional data file
Genes (170): ACOT11, ADAD2, ADAM9, ADORA2B, ADTRP, AHR, AKIRIN1, ALDH1A3, APLP1, ATF1, BASP1, BCAT1, BEST1, BMP4, BMP7, C1QTNF5, CA14, CACNB2, CALU, CCNO, CDH3, CDHR5, CHRNA3, CLCN4, CLDN19, CLIC6, CLTRN, CNDP1, CNKSR3, COL20A1, COX15, CRIM1, CRX, CSPG5, CTSD, CXCL14, CYP20A1, DCUN1D4, DEGS1, DHCR7, DHPS, DIXDC1, DMXL1, DNAJB14, DUSP4, DUSP6, DZIP1, EFHC1, EFR3B, ERMN, EZR, FAM221A, FGFR2, FOXD1, FRZB, FYB2, GALNT11, GJA1, GLDC, GPAM, GRAMD2B, HPD, HSPA13, IFT74, IGF2BP2, ITGAV, ITGB8, KCTD4, KIRREL2, KIZ, KLHL21, KLHL24, KRT18, LGALS8, LGI1, LHX2, LIN7C, LMO1, LRAT, LRP8, LSR, MANEA, MED8, MFAP3L, MPHOSPH9, MYRIP, NAV3, NDC80, NEDD4L, OPCML, OPHN1, OR51E2, PAK1IP1, PBX4, PCP4, PCYOX1, PDPN, PDZD8, PHACTR2, PKNOX2, PLAG1, PLCB4, PLD5, PLOD2, PNPLA3, PRDM16, PRRC2C, PSME4, PTGDS, PTPRG, RAB38, RBM34, RBP1, RDH10, RDH11, RDH5, RGR, RHOBTB3, RLBP1, RNF13, ROBO2, RPE65, RRAGD, RWDD3, SCAMP1, SDC2, SEMA3C, SERPINF1, SFRP5, SGK1, SIL1, SIX3, SLC13A3, SLC16A12, SLC16A14, SLC16A3, SLC16A4, SLC16A8, SLC22A8, SLC2A12, SLC39A12, SLC39A6, SLC4A2, SLC6A12, SLC6A13, SLC6A15, SLC6A20, SLC7A10, SLCO1A2, SLCO1C1, SMAD6, SMC3, SORBS2, SOSTDC1, SOX9, SPAST, SPOCK1, STAM2, STRA6, STRIP2, SULF1, TDRD9, TLCD4, TRPM1, TRPM3, TTLL4, TTR, TVP23B, WFDC1, WWTR1

Column: pone.0141597.s012.xlsx-Sheet1-Unnamed_1
Caption: RPE and a set of genes mouse PR specific when compared to the RPE (**S1 Table**)  Genes expressed high in CH vs RPE and PR vs RPE.(XLSX)  Click here for additional data file
Genes (477): A4GALT, ABCC3, ACSS1, ACTG2, ADA, ADAM19, ADAM8, ADAMTS2, ADAMTS8, ADAMTSL1, ADCY7, ADM, AEBP1, AFP, AHNAK, AIF1, ALDH1A2, ALX1, AMZ1, ANGPT1, ANO1, ANPEP, ANTXR1, ANXA1, ANXA4, AOAH, AOX1, APBB1IP, APOBEC1, APOD, ARHGAP11A, ARHGAP19, ARHGAP20, ARHGAP22, ARHGAP25, ARHGAP30, ARHGAP9, ARL11, ARMC2, ARPC1B, ART3, ART5, ATAD2, ATP6V0A4, ATP6V0D2, ATP8A2, ATP8B1, B3GNT9, B4GALT5, BCL2A1, BICC1, BLNK, BNC2, BTK, C1QC, C1QTNF1, C1QTNF7, C1R, C3AR1, C5AR1, CA6, CACNA1G, CAMP, CASP1, CASP4, CCDC3, CCDC68, CCDC80, CCK, CCL3L3, CCN2, CCN5, CD109, CD200R1, CD300C, CD300LB, CD300LF, CD36, CD55, CD5L, CD72, CD84, CD86, CDH1, CDH11, CDH13, CDK15, CEBPA, CENPE, CFB, CHAD, CHL1, CHRDL1, CIMIP2C, CITED1, CLDN11, CLEC10A, CLEC11A, CLEC4D, CLEC6A, CLEC7A, CLSTN2, CMTM3, CNN1, COL11A1, COL12A1, COL14A1, COL16A1, COL1A1, COL1A2, COL24A1, COL3A1, COL5A1, COL5A3, COL6A1, COL6A2, COLEC12, COMP, CORT, CPXM1, CREB3L1, CRISPLD2, CSF1, CSF2RB, CSMD1, CTSH, CTSS, CTXN3, CXCL16, CXCL6, CXCR3, CXCR4, CXCR6, CYBB, CYGB, CYP1B1, CYP20A1, CYP2F1, CYP4B1, CYSLTR1, CYTH4, DAB2, DCC, DDR2, DDX43, DEGS2, DENND1C, DKK2, DKK3, DLC1, DNASE1L1, DOCK10, DSN1, ECM1, ECRG4, EDN1, EDN3, EGFR, EGR2, EMB, EMP1, ENTPD2, EPHA3, EVI2A, EXT1, FA2H, FABP3, FABP4, FAM162B, FAT4, FBLIM1, FBLN1, FBN2, FBXO32, FCER1G, FCGR2B, FCRL1, FGF18, FGF4, FGL2, FKBP10, FLRT3, FMO2, FN1, FOXC1, FOXC2, FOXD3, FXYD6, FZD1, GAB3, GAL3ST1, GALNT6, GAS2L3, GATM, GCM1, GDF10, GDF15, GDNF, GFPT2, GFRA3, GJB2, GJB6, GLDN, GLI1, GLIPR1, GNAS, GPNMB, GPR137B, GPR20, GPR21, GPR34, GPR65, GREB1L, GRIK3, GRIN2C, GSN, GSTP1, GYPC, HAVCR2, HBG2, HHIP, HPSE, HS3ST3A1, HTR2B, HVCN1, IFI16, IGF1, IGFBP4, IGFBP6, IGSF3, IGSF6, IL10RA, IL10RB, IL6R, IL7R, INSC, IRF4, IRX1, IRX2, ITGA10, ITGA11, ITGA8, ITGAX, ITGB4, ITGBL1, KAZALD1, KCNA1, KCNK6, KCNS3, KIAA0408, KIAA1328, KLF5, LAPTM5, LAT2, LBP, LCP1, LGALS3, LGI4, LILRA5, LILRB3, LILRB4, LMO4, LOX, LPXN, LRRC25, LRRFIP1, LRRK1, LRRN4CL, LSP1, LUM, LXN, LY86, LY9, MAFB, MAS1, MBNL1, MC1R, MCOLN2, MCOLN3, MDFI, MEGF10, MEOX1, MEOX2, MFAP5, MGLL, MGP, MICAL2, MICAL3, MKX, MLANA, MMP12, MMP27, MMP3, MPEG1, MRC1, MRC2, MS4A4A, MS4A6A, MS4A7, MSR1, MST1R, MYL9, MYO1F, MYO5A, MYOC, NCAPG2, NCF1, NCF2, NCKAP1L, NEIL3, NEXN, NFATC2, NINL, NKD2, NLRC4, NLRP1, NOX4, NPY1R, NTN1, NTRK3, OAS1, OAS2, OLFML3, OMD, OR51E1, OR51E2, P2RX4, P2RX7, P2RY13, PAMR1, PAPLN, PAPPA2, PAQR6, PAX3, PDGFRA, PDGFRL, PDLIM4, PDZRN4, PGR, PHEX, PHLDA1, PHLDA3, PI16, PIK3R5, PITX2, PLA2G2E, PLA2G4A, PLAGL1, PLEK, PLP1, PLXDC2, PLXNB3, PLXNC1, POSTN, POT1, PRDM6, PRELP, PROCR, PRR15, PRRX1, PRRX2, PRSS12, PRSS35, PRX, PSTPIP1, PTGDR, PTGER2, PTGER3, PTGS2, PTPRS, RAB32, RAB7B, RADX, RAP2B, RARRES1, RBMS3, RCN3, RGS1, RGS7BP, RNF128, RSPO3, RUNX1, RUNX3, S100B, SCARA3, SCARF2, SCRG1, SCUBE1, SEC16B, SEMA4D, SERPINE1, SERPINF1, SERPING1, SETBP1, SFRP2, SFRP4, SH3BP2, SH3RF3, SHISA3, SIX2, SLAMF7, SLC11A1, SLC15A3, SLC18A2, SLC25A24, SLC25A34, SLC40A1, SLC43A1, SLC45A2, SLC66A3, SLC6A7, SLC6A8, SLC9A3, SLCO2B1, SLIT3, SLITRK6, SMOC2, SNAI2, SNX20, SOST, SOX17, SPARCL1, SPATS2L, SPIN4, SRPX, STING1, STON1, SUCNR1, SUSD5, SVEP1, SVIL, SYNPO2, SYT4, TAGLN, TBC1D16, TBC1D4, TBX1, TBX4, TDO2, TENM3, TGFB3, THBD, THBS3, TIAM2, TIMP1, TLR7, TMEM140, TMEM144, TMEM273, TMEM45A, TMPRSS5, TNFRSF1B, TNS1, TPBG, TREM2, TRIM46, TRPV2, TSPAN11, TUBB2B, TWIST1, TWIST2, TYROBP, UCP3, UGT1A6, UGT8, UST, VAV1, VCAM1, VILL, VIM, WDFY4, WNT5A, XPNPEP2, ZBTB42, ZBTB7C, ZMYND15, ZNF469

Column: pone.0141597.s012.xlsx-Sheet1-Unnamed_4
Caption: RPE and a set of genes mouse PR specific when compared to the RPE (**S1 Table**)  Genes expressed high in CH vs RPE and PR vs RPE.(XLSX)  Click here for additional data file
Genes (1178): AAK1, ABCA13, ABCA4, ABCB6, ABCG1, ABCG4, ABHD14A, ABRAXAS1, ACADM, ACBD7, ACCSL, ACHE, ACOT12, ACOXL, ACRBP, ACTL6A, ACTR3B, ACTR6, ADAM32, ADAMTS3, ADCY1, ADIPOR1, ADRA2A, ADRB1, ADRB3, AFF1, AFG2B, AGBL3, AGPAT5, AGR2, AGTPBP1, AHR, AHRR, AIPL1, AKAP1, AKAP5, AKAP6, AKNA, ALKBH1, ALMS1, ALPL, AMPH, AMY2A, AMY2B, ANKRD12, ANKRD33, ANKRD33B, ANKRD34A, ANKRD37, ANKRD7, ANO2, AP2A2, AP3B2, APEX2, APOBEC2, APOH, AQR, ARFGEF1, ARG2, ARHGAP24, ARHGEF7, ARID3B, ARL13A, ARL13B, ARL4A, ARL4D, ARL6, ARR3, ASCL4, ASF1B, ASNS, ASPH, ASRGL1, ATAD2B, ATF3, ATF4, ATOH7, ATP11B, ATP1A3, ATP1B2, ATP2A2, ATP2B1, ATP6V0E2, ATP8A2, ATXN1, B3GALT4, B4GALNT4, BAAT, BACE1, BAZ2B, BBS1, BBS12, BBS2, BBS4, BBS5, BBS7, BBS9, BCL2L10, BCL2L15, BEND7, BEX1, BEX4, BHLHE23, BICDL1, BIN1, BLTP1, BMAL1, BMP15, BNIP2, BRD3, BRSK2, BRWD1, BST1, BTAF1, BTG1, BTG2, BTG4, BTNL2, BTRC, BUB1B, BZW2, C11orf91, C11orf98, C16orf46, C16orf90, C1QL3, C1orf146, C1orf74, C21orf91, C2CD2L, C2orf81, C3orf18, C3orf52, C3orf62, C4orf46, C8orf48, C9orf43, CA2, CABP4, CABYR, CACNA1F, CACNA2D3, CACNA2D4, CACNB2, CADM1, CADM2, CADM3, CAMK1D, CAMK1G, CAMK2B, CAMK2D, CAMKK1, CAMKK2, CAMSAP1, CAMTA1, CARMIL3, CASP8AP2, CASZ1, CATSPER2, CATSPER4, CBX8, CCDC107, CCDC126, CCDC136, CCDC14, CCDC15, CCDC150, CCDC87, CCDC89, CCKBR, CCN4, CCNA2, CCNDBP1, CCNE2, CCNJ, CCNL1, CD207, CD300A, CD80, CDAN1, CDK20, CDKL5, CDKN2C, CDON, CDS1, CECR2, CELSR3, CENPN, CENPQ, CEP120, CEP164, CEP290, CEP43, CFAP157, CFAP184, CFAP206, CFAP251, CFAP263, CFAP96, CHCHD7, CHD1, CHD7, CHGA, CHGB, CHRNA5, CHRNA7, CHRNB2, CHST3, CHSY1, CIRBP, CITED2, CLDN23, CLP1, CLSTN3, CNGA1, CNGA3, CNGA4, CNGB3, CNNM4, CNTLN, COG5, COL19A1, COL20A1, COL26A1, COL7A1, CPB2, CPE, CPLX3, CPLX4, CPOX, CPT1B, CR2, CRB1, CRB2, CRLF3, CROCC, CRX, CSGALNACT2, CSNK1G1, CSPP1, CSRP3, CSTPP1, CTDSPL2, CUL3, CUL9, CWC25, CXXC4, CYBRD1, CYRIB, DALRD3, DCAF17, DCK, DCLK1, DDHD1, DDX20, DDX5, DEK, DENND10, DESI2, DFFB, DGKD, DGKE, DHH, DIAPH3, DIDO1, DIXDC1, DLEU7, DLG4, DMD, DMXL2, DNA2, DNAAF19, DNAH9, DNAI3, DNAI7, DNAJC12, DNAJC28, DNAJC6, DNASE1L2, DNM1, DNMT3A, DOC2B, DOCK8, DONSON, DPF3, DPYSL3, DRC2, DRC3, DRD4, DSCAM, DSCAML1, DTWD2, DUSP11, DUSP14, DUSP26, DUSP8, DYNC2I1, DYNLT2, DYRK2, DYRK3, EBPL, ECT2, ECT2L, EEF1E1, EGF, EGFLAM, ELFN1, ELL3, ELMOD1, ELMOD2, ELOVL4, EML1, EML3, EML5, EML6, EMSY, EN2, ENGASE, ENO2, ENO4, ENOX1, ENTREP2, EP400, EPB41, EPB41L2, EPC1, EPS8, ERC2, ERCC8, ERG28, ESCO1, ESRRB, ESRRG, ETAA1, EXT1, EZH1, F11, F2, FABP12, FABP9, FAIM, FAM149A, FAM149B1, FAM151B, FAM161A, FAM161B, FAM169A, FAM171B, FAM227A, FAM3C, FAM53B, FAM78A, FAM78B, FAM89A, FANCE, FANCF, FANK1, FASTK, FASTKD5, FBXL2, FBXL5, FBXO15, FDXACB1, FEM1C, FGF5, FGF9, FHIP1A, FHOD3, FIGNL1, FLACC1, FLCN, FNIP2, FNTA, FOXJ1, FOXN2, FOXO3, FOXR2, FRAT1, FRAT2, FRMD4B, FRMD5, FRMPD1, FRMPD2, FSCN2, FSD1L, FSTL5, FYCO1, FYTTD1, FZD10, GABPB1, GABRG2, GADD45A, GADL1, GAL3ST3, GALNT10, GALNT13, GARIN2, GAS7, GCKR, GDAP1, GDAP1L1, GDPD1, GEM, GET1, GGT7, GIGYF2, GJD2, GLB1L2, GLB1L3, GLCCI1, GLMN, GLS, GNAS, GNAT2, GNAT3, GNAZ, GNB1, GNB3, GNB5, GNG13, GNGT2, GPR152, GPR162, GPR25, GPR84, GPRIN1, GPSM1, GPSM2, GRAMD1B, GRAMD2A, GRIA2, GRINA, GRIP1, GRK1, GRM6, GRM8, GRTP1, GSC2, GSE1, GTF2F2, GUCA1A, GUCA1B, GUCY2D, GUCY2F, H1-8, H2BC5, HAND1, HBS1L, HCN1, HDAC9, HDC, HDX, HEATR5A, HELLS, HELZ, HEMK2, HERC3, HES5, HEXD, HEXIM2, HFM1, HIC2, HIF1A, HINT1, HIPK3, HIRIP3, HK1, HK2, HLTF, HMGB2, HMGCR, HMGN1, HNRNPUL1, HOOK1, HOOK2, HOOK3, HPCAL1, HSBP1L1, HSD17B14, HSPB6, ICMT, IER3, IFRD1, IFT54, IFT56, IFT70A, IFT81, IGF2BP2, IGFBP1, IGSF11, IGSF9, IKZF2, IMPDH1, IMPG2, INPP1, INSL5, INSM1, IP6K3, IPMK, IPO7, ISL1, ITSN2, JAG1, JAM2, JARID2, KATNAL2, KATNIP, KBTBD3, KBTBD8, KCNB1, KCND1, KCNE2, KCNH6, KCNJ14, KCNV2, KDM4C, KDM5B, KHDC4, KHDRBS3, KIAA0586, KIAA0825, KIAA1549, KIF18A, KIF1B, KIF20B, KIF21B, KIF2A, KIF4A, KIF9, KIFC1, KLC3, KLHDC7A, KLHL18, KLHL36, KLHL4, KLKB1, KPNA2, KPNA3, KRAS, LAPTM4B, LCA5, LCMT2, LCOR, LCORL, LDHA, LEFTY2, LEMD3, LETM2, LHFPL3, LHFPL4, LHX1, LIFR, LIN7B, LINGO3, LLGL2, LMBR1L, LMLN, LMNB1, LPCAT1, LRBA, LRFN2, LRGUK, LRIG1, LRIT1, LRIT2, LRIT3, LRP11, LRP2BP, LRRC2, LRRC27, LRRC46, LRRC49, LRRC8E, LRRTM4, LRTM1, LSM11, LSM14A, LYAR, LYRM7, MAB21L1, MACIR, MACROD2, MADD, MAK, MAN2A2, MANEAL, MAP3K12, MAP4K3, MAPDA, MAPK4, MAPK8, MAPK8IP2, MARCHF1, MARS2, MARVELD3, MAST1, MAT2A, MATCAP1, MATCAP2, MC1R, MCF2, MCF2L, MCM10, MDN1, ME2, MECR, MED1, MED13L, MED14, MED16, MED4, MEF2C, MEF2D, MEIG1, MEMO1, METTL3, MEX3B, MFAP3, MFGE8, MIER3, MKRN3, MKS1, MLF1, MLLT3, MLLT6, MMD2, MMEL1, MNS1, MPDZ, MPP4, MPPED2, MREG, MSH3, MSH4, MSI1, MSI2, MTMR7, MXI1, MYBL2, MYCN, MYO15A, MYT1, MZF1, NAA15, NAALAD2, NALF2, NANOS1, NAPB, NAV3, NCAM1, NCAPD3, NDRG1, NDRG3, NDUFS2, NEGR1, NEK11, NEUROD1, NEUROD4, NFATC2IP, NFATC3, NFRKB, NIN, NIPAL1, NKAPL, NMBR, NME5, NPFFR1, NPHS1, NPTX1, NPTX2, NR2C1, NR2E3, NRF1, NRG4, NRM, NSF, NSL1, NSUN4, NT5E, NTM, NTN3, NTRK3, NUFIP1, NUFIP2, NUP35, NUP42, NXNL1, NXNL2, ODAD1, ODAD3, ODAD4, OLIG3, OPN1LW, OPN1SW, OR52D1, ORAI2, OSCP1, OTOP3, OTUD7A, OTUD7B, OVGP1, PA2G4, PABPN1L, PACRG, PACSIN1, PACSIN2, PALB2, PANK4, PARD6B, PARP6, PASK, PATE2, PATJ, PBX3, PCARE, PCBP2, PCDH15, PCDHGA1, PCF11, PCLO, PCMTD2, PCP2, PCSK1N, PCSK4, PDE6A, PDE6B, PDE6C, PDE6D, PDE6H, PDE8A, PDHB, PDIA5, PDXP, PDZD8, PELI3, PEX5L, PFKFB1, PFKFB2, PGAM1, PGAP1, PGAP3, PHYHIPL, PIAS1, PIAS3, PIGM, PIGW, PIH1D2, PITPNM1, PITPNM3, PIWIL2, PLA2G3, PLA2R1, PLAAT3, PLAGL2, PLCD3, PLCH2, PLCXD2, PLEKHA2, PLEKHA8, PLEKHF2, PLEKHG4, PLK5, PLPP2, PMP2, PMS1, PNPLA3, POLA2, POLD3, POLG2, POLQ, POU2F1, PPARGC1B, PPCDC, PPEF1, PPEF2, PPFIA2, PPFIA3, PPHLN1, PPIH, PPM1D, PPM1E, PPM1J, PPP1R14D, PPP1R3A, PPP2R2B, PPP2R3A, PPP3CC, PPWD1, PRAM1, PRDM8, PRDM9, PRIM1, PRKCA, PRKD1, PRKD3, PRMT7, PRMT8, PRNP, PROK1, PROM1, PRP4K, PRPSAP2, PRR11, PRR22, PRSS38, PSD, PSPC1, PTBP2, PTEN, PTGES, PTH2, PTPN2, PTPN20, PURB, PWWP2A, QTRT1, QTRT2, RAB30, RAB43, RABGAP1L, RABGEF1, RAD51AP1, RAD54B, RAD9B, RADIL, RALGPS2, RALYL, RANBP6, RAPGEF5, RAPH1, RASGEF1A, RASGRF2, RASSF8, RAVER1, RAX, RBM15B, RBP3, RCVRN, RD3, RDH12, RDH13, REEP6, RFC4, RGS20, RGS9BP, RHBDL3, RHEBL1, RHO, RHOT1, RHOT2, RIBC2, RIC3, RIC8B, RIMS2, RIOX2, RLIG1, RMDN2, RND1, RNF113A, RNF144B, RNF157, RNF183, RNF207, RORA, RORB, RP1, RP1L1, RPAP2, RPF1, RPGR, RPGRIP1, RPS6KA5, RPS6KA6, RPS6KC1, RPS6KL1, RPUSD2, RRAGB, RRP1B, RS1, RTBDN, RTN2, RTTN, RUFY3, RUNDC3B, SALL3, SAMD11, SAMD7, SAMTOR, SARM1, SAXO6, SBF1, SCAMP5, SCG2, SCG3, SCG5, SCUBE2, SEBOX, SEC22A, SEC22B, SEC31B, SERPINB8, SEZ6, SEZ6L2, SGIP1, SGSM1, SGTB, SH2D1A, SH3BGRL2, SH3GL2, SHQ1, SIK2, SIRT1, SIRT4, SIX6, SKP2, SLAMF1, SLC12A5, SLC12A6, SLC16A3, SLC16A6, SLC17A1, SLC17A2, SLC17A3, SLC17A7, SLC1A2, SLC1A7, SLC24A1, SLC24A2, SLC24A4, SLC25A25, SLC25A33, SLC26A2, SLC26A6, SLC29A2, SLC31A2, SLC38A9, SLC3A1, SLC44A1, SLC4A7, SLC5A2, SLC60A1, SLC6A6, SLC7A3, SLC7A6, SLC9A5, SLC9A7, SLCO4A1, SLF1, SLF2, SMC4, SMC5, SMPD3, SMS, SMUG1, SNAP91, SNPH, SNRK, SNTG2, SNX25, SOCS7, SOX30, SOX4, SP4, SP6, SPAG1, SPATA1, SPDYA, SPEM1, SPHKAP, SPRING1, SPRY3, SPSB4, SRPX, SRRM4, SSBP4, SSU72, ST6GALNAC5, ST8SIA1, STAG3, STARD7, STK17B, STK35, STK38L, STRBP, STX3, STXBP1, STXBP5, STYX, SULT6B1, SUSD3, SUV39H2, SVOP, SYNE1, SYNJ1, SYNJ2BP, SYP, SYT1, TAF4, TAF4B, TAF5, TAF7, TAOK3, TAPT1, TASL, TASP1, TBC1D24, TBC1D30, TBCC, TBL2, TBP, TCF24, TCHP, TDRD7, TERB1, TERF1, TEX14, TFF2, TGM4, THAP2, THOC5, THRB, THSD7B, THYN1, TIA1, TIGD4, TIMM44, TIMM9, TLCD3B, TLCD5, TLN2, TLX2, TMCC1, TMEM107, TMEM145, TMEM150C, TMEM198, TMEM267, TMEM35A, TMEM59L, TMEM74, TMLHE, TMPO, TMPRSS7, TNFAIP3, TNFSF12, TNPO1, TNRC6B, TOB2, TOMM20, TOP2B, TOP3B, TRA2A, TRAF3IP3, TRAFD1, TRAK2, TRAPPC11, TRIB2, TRIM2, TRIM36, TRIM38, TRIM45, TRIM67, TRMO, TRNP1, TRPC1, TSSK6, TTC39C, TTC8, TTLL11, TTYH1, TUB, TUBE1, TUG1, TULP1, TUSC3, TXN2, TYW1, UAP1, UBE2T, UBE4A, UBN2, UBTD1, UBXN10, UCKL1, UFSP1, UHRF2, UNC13B, UNC5A, UPF3B, USH2A, USP12, USP13, USP2, USP33, USP37, USP49, USP6NL, VAMP2, VARS2, VAX2, VEZT, VLDLR, VPS13A, VPS37A, VSTM2B, VTN, WASF1, WASF3, WDR17, WDR27, WDR31, WDR38, WDR47, WDR54, WDR59, WDR5B, WDR70, WDR75, WDR76, WDR77, WDR89, WHRN, WNT9B, XIAP, XKR6, YOD1, YPEL2, YY2, ZAN, ZBTB3, ZBTB34, ZBTB6, ZC3H6, ZCCHC7, ZCWPW2, ZDHHC17, ZFP14, ZFP2, ZFP3, ZFP36L2, ZFYVE28, ZNF143, ZNF174, ZNF184, ZNF202, ZNF239, ZNF250, ZNF281, ZNF282, ZNF329, ZNF354A, ZNF365, ZNF420, ZNF433, ZNF442, ZNF454, ZNF462, ZNF471, ZNF473, ZNF566, ZNF597, ZNF641, ZNF644, ZNF654, ZNF692, ZNF7, ZNF76, ZNF770, ZNF778, ZNF780A, ZNF786, ZNF787, ZNF8, ZNF846, ZSCAN18, ZSCAN29, ZSWIM5, ZSWIM6
